Source: Rummagene, which extracts columns of genes from supplementary tables. Genes are given as human symbols even where the study used another organism, and not in the table's order.

Genes (27): BRAF, CD74, CD79A, CDK4, CDX2, CIC, CSF1R, ERBB2, FGF19, FGF3, FGF4, FGFR3, FGFR4, GNAS, HMGA2, HSP90AB1, KRAS, MITF, MSH2, MYC, NF2, NSD3, PDCD1, PER1, RARA, TNFRSF14, TP53
Column: ccr-22-0275_supplementary_table_1_suppts1.docx-0-Test
Caption: Click here for additional data file

Paper: PMC9660543
